Gene lists read by software from the paper's tables and supplementary files (Rummagene). Names were converted to human gene symbols, whatever the organism studied; row order is not kept.

Genes (16): ADAMTSL3, ADGRF1, ANGPTL6, BPIFB2, BPIFB4, CDYL2, ETV7, FABP12, HDGF, MAP2K3, MATCAP1, PKN3, SCYL2, TMPRSS12, UGT2A3, ZNF879
Column: v1.xml-Table_9-Gene

Genes (6): ALMS1, MOCOS, PKD1L1, PLA2G6, PRPH, UMOD
Column: v1.xml-Table_10-Gene

Genes (11): BRCA1, DMD, F11, G6PD, GJB2, GLA, LDLR, MYH7, PKLR, TSC2, TTR
Column: v1.xml-Table_11-Gene

Genes (159): AAAS, ABCA4, ABCC6, ABCD1, ABCG5, ACAD9, ACADM, AGL, AGXT, AHI1, ALDH3A2, ALDOB, ALMS1, ALS2, AMT, ANO5, ANTXR2, ARSA, ARSB, ASL, ASS1, ATM, ATP6V0A2, ATP6V1B1, ATP7B, BBS10, BBS12, BBS2, BCKDHA, BCKDHB, BLM, BSCL2, BTD, CAPN3, CASQ2, CC2D2A, CDH23, CEP152, CEP290, CFTR, CHRNE, CHRNG, CLN6, COLQ, CPT1A, CPT2, CYP11A1, CYP11B1, CYP21A2, CYP27A1, DMD, DNAAF1, DNAH11, DNAH5, DOK7, DUOX2, DYSF, ERCC2, ETHE1, F11, F8, FAH, FGG, FH, FKTN, G6PD, GAA, GALC, GALT, GBA1, GCDH, GJB2, GLA, GLB1, GLDC, GNE, GNPTAB, GRHPR, GYS2, HADHA, HBB, HEXA, HEXB, HGD, HGSNAT, IDS, IDUA, IGHMBP2, INSR, ITGB4, LAMA2, LAMA3, LBR, LIPA, LMNA, LMOD3, LOXHD1, MARVELD2, MKKS, MKS1, MLC1, MMACHC, MMUT, MUTYH, MVK, MYO7A, NAGA, NEB, NEU1, NIPAL4, NPC1, NPHS1, OBSL1, OTOF, PAH, PANK2, PCCA, PKHD1, PKLR, PLA2G6, PMM2, PNKP, POLH, POMGNT1, PROC, PSAP, PTS, PYGL, RAG1, RNASEH2A, RNASEH2B, RNASEH2C, RSPH4A, SBDS, SETX, SGCA, SKIC3, SLC12A1, SLC22A5, SLC26A2, SLC26A4, SLC34A3, SLC7A9, STRC, SURF1, TCIRG1, TGM5, TMEM67, TMPRSS3, TPP1, TREX1, TRMU, TSHR, TYR, USH2A, VPS13B, WDR62, XPA, XPC
Column: v1.xml-Table_12-Gene

Genes (13): ABCA4, AHI1, CEP290, CFTR, DUOX2, GJB2, GNPTAB, HBB, SETX, SLC22A5, SLC26A4, TMPRSS3, TYR
Column: v1.xml-Table_13-Gene

Paper: PMC10052794
